Paper: PMC6088153
Source: Rummagene, which extracts columns of genes from supplementary tables. Genes are given as human symbols even where the study used another organism, and not in the table's order.

Column: mmc6.xlsx-upgenes-Unnamed_9
Caption: derivations compared with those where organoids could not be generated (Figures S2A and S2B; **Table S5**)  Table S5. Pathway Analysis on HCC Biopsies Used for Organoid Generation, Related to Figure 2
Genes (334): ACBD7, ACTL8, AGO1, ALX1, ANK2, ANKLE1, ANKRD13D, ANKRD30A, APOD, ARID3B, ARL10, ASCL2, ASNS, ASTN1, ATAD3A, ATAD3B, ATAD5, ATP8A2, ATP8B2, AUNIP, BCORL1, BEND4, BRCA2, BRINP3, BUB1B, C1GALT1, C1GALT1C1L, C5orf34, C8orf88, CACHD1, CALCR, CCDC152, CCDC169, CCNJL, CCR4, CDC25A, CDC7, CDCA5, CENPE, CHD1L, CHEK2, CHKA, CHML, CIMAP3, CIP2A, CIT, CKB, CKMT1B, CKS1B, CKS2, CLCN2, CLDN18, CNTNAP1, COL21A1, COL2A1, CPT1C, CRABP2, CRYBG2, CT45A5, CT47A1, CT47A12, CT55, CTAG2, CTSV, CTTN, CYP27B1, DBF4, DBF4B, DBN1, DDIAS, DDIT4L, DDX43, DGKB, DIPK1B, DKK3, DLK2, DNAAF11, DNAH3, DNAH8, DNMT3B, DPP3, DSCC1, DTX3, DUSP9, EFNA3, ELAPOR1, ELF4, ELOVL4, EPHX4, ERCC6L, ERVMER34-1, FABP3, FADD, FAM162B, FAM178B, FAM216A, FAR1, FBXL19, FBXL2, FGF11, FIGN, FILIP1, FOXJ1, FZD3, GAB4, GALNT6, GDF11, GDPD3, GINS1, GJC1, GLB1L2, GOLGA8A, GPAT2, GPR156, GPR157, GPR161, GSTM2, GSTP1, GTPBP4, HAVCR1, HBE1, HCAR1, HCAR2, HES6, HFM1, HIC2, HMGA1, HMGA2, HORMAD1, HOXB13, HOXC10, HOXD13, HRC, HROB, ICAM2, IFI6, IGF1R, IHO1, IL12RB2, IMPDH1, ISM2, ITPRIPL1, JAG2, KCNC4, KCNH7, KDM1A, KHDC1, KHDC1L, KIF15, KIF17, KIF2C, KIF5A, KIF5C, KLHL14, KRABD1, KRT17, LAMA1, LDHAL6A, LEP, LHX6, LOX, LPCAT4, LRFN5, LRRC34, LTO1, LVRN, LYAR, LZTS3, MAGEA10, MAGEA2B, MAGEA4, MAGEB1, MAGEB16, MAP1A, MASTL, MCM10, MCM7, MCM8, MDK, MEIOC, MEX3A, MFAP2, MLF1, MPP2, MTFP1, MTFR2, MX2, MYB, MYBL2, MYEF2, NDC1, NDN, NDRG4, NEFH, NFATC4, NLRP2, NR6A1, NRN1, NRSN2, NUDT15, NUF2, NXPE3, OR51B5, ORC6, OTUD3, OXCT1, PELI3, PFKM, PIM2, PIP5K1B, PLA2G2D, PLA2G7, PLAGL2, PLCH1, PLEKHG4, PMAIP1, PNCK, PNMA2, PNMA3, PNMA5, POPDC1, POTEF, PPFIA1, PPFIA4, PPP6R3, PRDM9, PRRT3, PRTFDC1, PRTG, PSMA8, PSRC1, PTBP2, PTGES3L, QPCT, RAC3, RAD51, RAD54L, RASGEF1A, RBM46, RCAN3, RCC1, RCE1, RCOR2, RFC3, RHOXF2, RHOXF2B, RND2, RNFT2, RPIA, RPL10L, RPP25, RTKN2, RTL8B, RYR1, SALL2, SASS6, SCML2, SCN11A, SCN5A, SEC14L5, SEPTIN14, SGO2, SLC15A2, SLC16A3, SLC19A3, SLC25A36, SLC29A2, SLC4A8, SMIM10, SNCAIP, SORCS3, SOX12, SPAG6, SPATC1L, SPINDOC, SRSF12, ST8SIA3, STAG3, STC2, STK33, STX3, SUV39H2, SV2A, SYNGR3, SYT11, TAF4B, TDRD5, TDRD9, TDRKH, TEAD4, TET1, TEX11, TFPI2, TGIF2, TKTL1, TKTL2, TNFRSF25, TP53TG3D, TP63, TPH1, TPPP3, TRIP13, TRO, TRPM6, TUBB2B, UCHL1, UGT2B28, UGT8, ULBP1, VANGL2, VAV3, WDR17, XIRP2, XPO5, XRCC2, XRCC3, YBX2, YOD1, ZC3HAV1L, ZDBF2, ZFP69B, ZNF239, ZNF280A, ZNF391, ZNF415, ZNF518B, ZNF660, ZNF677, ZNF695, ZNF711, ZNF732, ZNF738, ZNF850, ZNF90

Column: mmc6.xlsx-upgenes-Unnamed_11
Genes (340): ACBD7, ACTL8, AGO1, ALX1, ANK2, ANKLE1, ANKRD13D, ANKRD30A, APOD, ARID3B, ARL10, ASCL2, ASNS, ASTN1, ATAD3A, ATAD3B, ATAD5, ATP8A2, ATP8B2, AUNIP, BCORL1, BEND4, BRCA2, BRINP3, BUB1B, C1GALT1, C5orf34, C8orf88, CACHD1, CALCR, CCDC152, CCDC169, CCNJL, CCR4, CDC25A, CDC7, CDCA5, CENPE, CHD1L, CHEK2, CHKA, CHML, CIMAP3, CIP2A, CIT, CKB, CKMT1B, CKS1B, CKS2, CLCN2, CLDN18, CNTNAP1, COL21A1, COL2A1, CPT1C, CRABP2, CRYBG2, CT45A1, CT45A3, CT45A5, CT45A6, CT47A1, CT47A12, CT55, CTAG2, CTSV, CTTN, CYP27B1, DBF4, DBF4B, DBN1, DDIAS, DDIT4L, DDX43, DGKB, DIPK1B, DKK3, DLK2, DNAAF11, DNAH3, DNAH8, DNMT3B, DPP3, DSCC1, DTX3, DUSP9, EFNA3, ELAPOR1, ELF4, ELOVL4, EPHX4, ERCC6L, ERVMER34-1, FABP3, FADD, FAM162B, FAM178B, FAM216A, FAR1, FBXL19, FBXL2, FGF11, FIGN, FILIP1, FOXJ1, FZD3, GAB4, GAGE12I, GALNT6, GDF11, GDPD3, GINS1, GJC1, GLB1L2, GOLGA8A, GPAT2, GPR156, GPR157, GPR161, GSTM2, GSTP1, GTPBP4, HAVCR1, HBE1, HCAR1, HCAR2, HES6, HFM1, HIC2, HMGA1, HMGA2, HORMAD1, HOXB13, HOXC10, HOXD13, HRC, HROB, ICAM2, IFI6, IGF1R, IHO1, IL12RB2, IMPDH1, ISM2, ITPRIPL1, JAG2, KCNC4, KCNH7, KDM1A, KHDC1, KHDC1L, KIF15, KIF17, KIF2C, KIF5A, KIF5C, KLHL14, KRABD1, KRT17, LAMA1, LDHAL6A, LEP, LHX6, LILRA3, LOX, LPCAT4, LRFN5, LRRC34, LTO1, LVRN, LYAR, LZTS3, MAGEA10, MAGEA2B, MAGEA4, MAGEB1, MAGEB16, MAP1A, MASTL, MCM10, MCM7, MCM8, MDK, MEIOC, MEX3A, MFAP2, MLF1, MPP2, MTFP1, MTFR2, MX2, MYB, MYBL2, MYEF2, NDC1, NDN, NDRG4, NEFH, NFATC4, NLRP2, NR6A1, NRN1, NRSN2, NUDT15, NUF2, NXF2B, NXPE3, ORC6, OTUD3, OXCT1, PELI3, PFKM, PIM2, PIP5K1B, PLA2G2D, PLA2G7, PLAGL2, PLCH1, PLEKHG4, PMAIP1, PNCK, PNMA2, PNMA3, PNMA5, POPDC1, POTEF, PPFIA1, PPFIA4, PPP6R3, PRDM9, PRRT3, PRTFDC1, PRTG, PSMA8, PSRC1, PTBP2, PTGES3L, QPCT, RAC3, RAD51, RAD54L, RASGEF1A, RBM46, RCAN3, RCC1, RCE1, RCOR2, RFC3, RHOXF2, RHOXF2B, RND2, RNFT2, RPIA, RPL10L, RPP25, RTKN2, RTL8B, RYR1, SALL2, SASS6, SCML2, SCN11A, SCN5A, SEC14L5, SEPTIN14, SGO2, SLC15A2, SLC16A3, SLC19A3, SLC25A36, SLC29A2, SLC4A8, SMIM10, SNCAIP, SORCS3, SOX12, SPAG6, SPATC1L, SPINDOC, SRSF12, ST8SIA3, STAG3, STC2, STK33, STX3, SUV39H2, SV2A, SYNGR3, SYT11, TAF4B, TDRD5, TDRD9, TDRKH, TEAD4, TET1, TEX11, TFPI2, TGIF2, TKTL1, TKTL2, TNFRSF25, TP53TG3D, TP63, TPH1, TPPP3, TRIP13, TRO, TRPM6, TUBB2B, UCHL1, UGT2B28, UGT8, ULBP1, USP27X, VANGL2, VAV3, WDR17, XIRP2, XPO5, XRCC2, XRCC3, YBX2, YOD1, ZC3HAV1L, ZDBF2, ZFP69B, ZNF239, ZNF280A, ZNF280B, ZNF391, ZNF415, ZNF518B, ZNF660, ZNF677, ZNF695, ZNF711, ZNF732, ZNF738, ZNF850, ZNF90

Column: mmc6.xlsx-dngenes-Unnamed_9
Genes (79): ABCC3, ABHD2, ACSL6, AKR1B15, ANXA4, ARHGEF37, CAPN2, CAPS, CCT6B, CFAP221, CFAP70, CMBL, COL5A3, COPZ2, CPT1B, CREG1, DEFB132, EDA2R, ENOX1, EVA1C, FAM20A, FAS, FGF21, GABBR2, GAS6, GCNT4, GNG7, GOLGA8R, GRIA3, GTF2IRD2, GTF2IRD2B, HGSNAT, HS3ST2, HTRA1, INSR, IQCN, KANK2, KAT2B, KIAA0825, LINC02798, LONRF2, MAOA, MAST4, MID2, MN1, NFIB, NFIC, PCDHB11, PCDHB13, PCDHB14, PDGFD, PIK3AP1, PLIN4, PLIN5, PLK2, PLPBP, PLPP5, PLS3, POU6F1, PPP1R13L, PSD3, PTCHD4, PTGFR, PTPRM, RPS27L, SERTM2, SIGLEC15, SMARCA2, SNAI2, SP6, SYNPO, THSD4, TMOD2, TP73, TPM1, VXN, ZMAT1, ZNF254, ZNF425

Column: mmc6.xlsx-dngenes-Unnamed_11
Genes (78): ABCC3, ABHD2, ACSL6, AKR1B15, ANXA4, ARHGEF37, CAPN2, CAPS, CCT6B, CFAP221, CFAP70, CMBL, COL5A3, COPZ2, CPT1B, CREG1, DEFB132, EDA2R, ENOX1, EVA1C, FAM20A, FAS, FGF21, GABBR2, GAS6, GCNT4, GNG7, GOLGA8R, GRIA3, GTF2IRD2, GTF2IRD2B, HGSNAT, HS3ST2, HTRA1, INSR, IQCN, KANK2, KAT2B, KIAA0825, LONRF2, MAOA, MAST4, MID2, MN1, NFIB, NFIC, PCDHB11, PCDHB13, PCDHB14, PDGFD, PIK3AP1, PLIN4, PLIN5, PLK2, PLPBP, PLPP5, PLS3, POU6F1, PPP1R13L, PSD3, PTCHD4, PTGFR, PTPRM, RPS27L, SERTM2, SIGLEC15, SMARCA2, SNAI2, SP6, SYNPO, THSD4, TMOD2, TP73, TPM1, VXN, ZMAT1, ZNF254, ZNF425

Column: mmc5.xlsx-Sheet1-Unnamed_1
Caption: the corresponding HCC organoids at early passage of culturing (P3–P4) (Figures 5A, S3, and **S4**)  Table S4. Lists of Somatic Single Nucleotide Variants, Insertions, and Deletions Identified by Whole-Exome Sequencing in the Samples Included in the Study, Related to Figure 5
Genes (2375): A4GALT, AADACL4, AANAT, AASDHPPT, ABCA10, ABCA13, ABCA4, ABCA6, ABCA8, ABCB1, ABCB8, ABCC1, ABCD1, ABCF1, ABCG8, ABHD17A, ABI3BP, ABL1, ABLIM1, ABR, ABTB2, ABTB3, ACAN, ACAP2, ACE, ACKR1, ACOT11, ACOXL, ACP5, ACSL1, ACSL4, ACSM3, ACTG2, ACTL6B, ACTL8, ACTN2, ACTR3B, ACTRT2, ADAD2, ADAMDEC1, ADAMTS10, ADAMTS13, ADAMTS16, ADAMTS18, ADAMTS2, ADAMTS20, ADAMTS5, ADAMTS6, ADAMTS8, ADAMTS9, ADARB2, ADCY2, ADCY8, ADD3, ADGB, ADGRA3, ADGRB1, ADGRE1, ADGRF3, ADGRL4, ADGRV1, ADH1A, ADI1, ADNP2, ADPRS, ADRA2B, ADRB3, AEBP1, AEBP2, AFAP1, AFF3, AFG3L2, AGAP2, AGBL5, AGL, AGPAT1, AGPAT2, AGPAT4, AGTPBP1, AHDC1, AHNAK, AHNAK2, AKAP1, AKAP13, AKAP6, AKAP9, AKNAD1, AKT1, ALB, ALDH3A2, ALG10B, ALKAL2, ALOX12, ALPK1, AMN, AMOT, ANAPC5, ANHX, ANK2, ANK3, ANKK1, ANKLE2, ANKRA2, ANKRD12, ANKRD17, ANKRD30B, ANKRD33B, ANKRD42, ANKRD44, ANKRD62, ANKS1B, ANLN, ANO1, ANO3, ANO5, ANO6, ANO8, ANOS1, ANPEP, ANTXR1, ANXA3, ANXA6, APBA1, APBB3, APC, APOA2, APPBP2, APPL1, AQR, ARAP3, ARCN1, ARFGEF1, ARHGAP23, ARHGAP26, ARHGAP33, ARHGAP35, ARHGAP39, ARHGEF12, ARHGEF19, ARHGEF39, ARHGEF6, ARHGEF7, ARID1A, ARMC3, ARMC7, ARMCX4, ARMH4, ARNT2, ARPC1B, ARPC2, ARR3, ARSA, ART1, ASB10, ASB13, ASCC3, ASH1L, ASH2L, ASPRV1, ASXL1, ASXL2, ASXL3, ATAD5, ATG4B, ATG7, ATMIN, ATP10A, ATP10B, ATP10D, ATP11A, ATP11B, ATP1A3, ATP2A2, ATP2A3, ATP2B2, ATP2B3, ATP5F1A, ATP6V0D1, ATP7A, ATP8B1, ATP8B2, ATPSCKMT, ATRNL1, ATXN2, ATXN2L, ATXN3, ATXN7L1, AURKC, AXDND1, AXIN2, AZI2, B3GLCT, B3GNT7, B4GALNT2, B4GALNT3, B4GALT4, BACH1, BAMBI, BANK1, BAP1, BAX, BAZ1B, BBS2, BCAM, BCAS3, BCAT1, BCKDK, BCL2L13, BCR, BDH1, BDKRB2, BDP1, BEND5, BHLHE22, BHMT2, BICRA, BIN1, BIRC2, BLOC1S2, BLOC1S3, BLTP1, BLZF1, BMAL2, BMP1, BMP10, BMP5, BMX, BNC2, BNIPL, BOD1L1, BOD1L2, BOLL, BPIFC, BPNT1, BRAP, BRD3, BRD7, BRD9, BRINP3, BRWD1, BRWD3, BSN, BTBD1, BTN3A3, BUB1B, C12orf42, C16orf89, C18orf54, C19orf47, C19orf81, C1QL2, C1QTNF1, C1QTNF3, C1RL, C1orf159, C1orf226, C2CD3, C2orf78, C6orf58, C7orf25, C8orf76, CA14, CA8, CABIN1, CABP4, CABS1, CACHD1, CACNA1A, CACNA1C, CACNA1D, CACNA1F, CACNA1H, CACNA1I, CACNA2D1, CACNA2D2, CACNB2, CAD, CADM1, CADM2, CADPS, CAMK1D, CAMSAP3, CAMTA1, CAND2, CAPN12, CAPN15, CAPZA1, CARD14, CARD9, CASC3, CASP2, CASP6, CASTOR1, CATSPER4, CATSPERQ, CBX4, CC2D1A, CC2D2A, CCDC120, CCDC127, CCDC136, CCDC150, CCDC180, CCDC40, CCDC47, CCDC60, CCDC71L, CCDC74B, CCKBR, CCN6, CCNB3, CCNE2, CCNF, CCNI2, CCNT1, CCR5, CCR6, CCSER1, CCT5, CCT7, CCZ1B, CD180, CD46, CD55, CD5L, CD84, CDC42BPB, CDC73, CDCA7L, CDH11, CDH19, CDH22, CDH8, CDH9, CDHR3, CDHR4, CDK12, CDK17, CDK2, CDX2, CDYL2, CEACAM6, CECR2, CELSR1, CEMIP, CEP135, CEP170, CEP350, CEP41, CEP85, CERT1, CES1, CFAP100, CFAP251, CFAP418, CFAP43, CFAP44, CFAP45, CFAP46, CFAP53, CFAP57, CFAP65, CFAP74, CFB, CFHR2, CGA, CGREF1, CHD1, CHD2, CHD5, CHD9, CHFR, CHL1, CHML, CHORDC1, CHPF2, CHRM2, CHRM3, CHRNB3, CHST12, CHST15, CHST9, CHSY1, CHSY3, CIBAR2, CILP, CIMIP5, CIP2A, CIRSR, CIT, CKAP5, CLCN1, CLCN4, CLDND2, CLEC11A, CLEC1A, CLHC1, CLIP1, CLPTM1, CLRN2, CLRN3, CLSTN2, CMIP, CMKLR1, CMKLR2, CMTR2, CNGB3, CNKSR2, CNKSR3, CNNM2, CNNM4, CNOT1, CNOT12, CNR1, CNTF, CNTFR, CNTLN, CNTN1, CNTN4, CNTN6, CNTNAP1, CNTNAP2, CNTNAP5, CNTRL, CNTROB, COBLL1, COG1, COG4, COG7, COL11A1, COL12A1, COL15A1, COL1A2, COL20A1, COL22A1, COL24A1, COL27A1, COL2A1, COL4A1, COL4A2, COL6A1, COL6A3, COL6A5, COL6A6, COL8A1, COL9A1, COL9A3, COLGALT2, COMMD7, COPS3, COPS6, CORO1B, CORO1C, COX15, COX6A2, CPA5, CPAMD8, CPAP, CPE, CPNE1, CPSF1, CPT1A, CR1L, CR2, CRACD, CRACDL, CRAMP1, CRAT, CRB2, CREB3L2, CREBBP, CRHR2, CRIP2, CRMP1, CROCC, CSDE1, CSGALNACT1, CSGALNACT2, CSHL1, CSMD1, CSMD2, CSMD3, CSNK1G1, CTIF, CTNNA1, CTNNA2, CTNNAL1, CTNNB1, CTNND2, CTNS, CTSC, CTSG, CTTNBP2, CUL1, CUL7, CUL9, CUX1, CWC22, CX3CR1, CXXC5, CYB5R5, CYBB, CYFIP1, CYFIP2, CYP11B2, CYP27C1, CYP2A6, CYP2F1, CYP2S1, CYP46A1, CYP4A22, CYP7B1, CYSLTR2, DAAM1, DACH2, DACT1, DAPK3, DBH, DCAF12L1, DCAF4L2, DCDC1, DCHS1, DCHS2, DCT, DCX, DDAH2, DDI2, DDN, DDOST, DDX11, DDX19A, DDX25, DDX54, DDX55, DDX60, DEAF1, DEDD2, DEF8, DEFB1, DEK, DENND4B, DENND4C, DEPDC5, DES, DGAT2, DGAT2L6, DGKA, DGKI, DHCR7, DHRS3, DHRS4, DHTKD1, DHX34, DIRAS1, DIS3L2, DKC1, DKKL1, DLGAP4, DLL1, DLX6, DMD, DMRTB1, DMXL1, DMXL2, DNAAF3, DNAAF5, DNAAF8, DNAH1, DNAH10, DNAH11, DNAH12, DNAH17, DNAH2, DNAH6, DNAH7, DNAH8, DNAH9, DNAI3, DNAJB11, DNAJB13, DNAJB14, DNAJC17, DNAJC2, DND1, DNHD1, DOCK1, DOCK10, DOCK2, DOCK9, DOT1L, DPEP3, DPH6, DPP3, DPT, DPY19L2, DPYSL5, DRAM2, DRAP1, DRC3, DRGX, DSCAM, DSCAML1, DSG3, DSG4, DST, DTL, DTNA, DTNB, DTX3, DUOX2, DUSP14, DUSP16, DUSP7, DYNC1H1, DYNC2H1, DYSF, EAPP, EBLN1, ECH1, ECPAS, ECT2L, EDN3, EDRF1, EEF1A1, EEF1A2, EEPD1, EFCC1, EFHC2, EFNA4, EFR3B, EHBP1, EHD3, EHMT1, EIF2AK2, EIF2B2, EIF3B, EIF4E1B, EIF4ENIF1, ELAC1, ELANE, ELAPOR1, ELAVL2, ELK4, ELL, ELMO3, ELMOD1, ELP1, EML5, EMX2, ENDOG, ENPEP, ENPP2, ENTREP2, EOLA1, EOMES, EP300, EP400, EPB41, EPG5, EPHA2, EPHA3, EPHA4, EPHA6, EPHA7, EPHA8, EPHB2, EPHB3, EPPK1, EPS8L1, EPS8L2, EPSTI1, ERC1, ERCC1, ERMN, ERRFI1, ERVV-2, ESPL1, ESPNL, ESR2, ESRRG, ESYT3, ETS1, ETV2, ETV4, EVI5L, EVX1, EXOC3L1, EXOC5, EXOC7, EXOC8, EXPH5, EZH2, F11, F13A1, FADS2, FAM110A, FAM135B, FAM13A, FAM149A, FAM149B1, FAM162A, FAM171A1, FAM171B, FAM181A, FAM184B, FAM194C, FAM221B, FAM234B, FAM43A, FAM47C, FAM50A, FAM9B, FANCD2, FANCF, FANCI, FAP, FASN, FASTKD2, FASTKD3, FAT3, FAT4, FBH1, FBLN7, FBN1, FBN2, FBRS, FBXL14, FBXL16, FBXL18, FBXL19, FBXO38, FCAR, FCER2, FCGBP, FCHSD2, FCN2, FCRL2, FEM1B, FER, FEZF2, FFAR1, FGD3, FGF13, FGF19, FHOD1, FHOD3, FIP1L1, FKBP10, FLG, FLNB, FMN1, FMN2, FMNL3, FMO3, FN1, FNDC10, FOCAD, FOXA3, FOXF1, FOXF2, FOXJ3, FOXK2, FOXL2, FOXP1, FOXRED1, FOXRED2, FRAS1, FREM1, FREM3, FRG1, FRMD4A, FRMD4B, FRMPD3, FRRS1L, FRS2, FSCB, FSCN1, FTL, FURIN, FUT8, FYTTD1, FZD2, FZD4, G6PC1, GABRA5, GABRB1, GABRE, GAD2, GAL3ST1, GAL3ST3, GAL3ST4, GALK1, GALNT1, GALNT14, GALNT4, GALNT6, GALNT7, GALNT8, GALNTL5, GAREM2, GARIN4, GARIN6, GAS2L1, GBP1, GBP3, GCN1, GCNT7, GCSAM, GDA, GDF6, GDI2, GEMIN5, GFOD2, GFRA1, GFRA3, GFY, GH2, GHRHR, GHSR, GID8, GINS3, GIP, GJA5, GJC2, GK5, GLI2, GLI3, GLP1R, GLRA1, GNA14, GNB3, GOLGA3, GOLGA4, GOLGA5, GOLGA6L2, GON4L, GOT1L1, GPATCH2, GPC6, GPIHBP1, GPR132, GPR149, GPR153, GPR162, GPR174, GPR179, GPR26, GPR4, GPR78, GPRIN3, GPX1, GRAMD1A, GRAMD4, GREB1, GRIA1, GRID1, GRID2, GRIK1, GRIK3, GRIN1, GRIN2A, GRIN2C, GRIN2D, GRK6, GRM3, GRM5, GSTCD, GTF2IRD1, GTPBP1, GTPBP3, GTPBP8, GUCY2C, GUCY2F, GYS1, H1-2, H1-7, H2AC13, H2AC14, H3-3B, H3C10, HABP4, HAS1, HAS2, HASPIN, HAVCR1, HBM, HBQ1, HCK, HDAC4, HDAC6, HDAC7, HDC, HDLBP, HEATR1, HECTD4, HECW1, HECW2, HELZ, HEPH, HERC2, HID1, HIF1A, HIP1, HIPK2, HIVEP2, HIVEP3, HK1, HKDC1, HMCN1, HMGCS1, HNF1A, HNRNPAB, HNRNPM, HOXA9, HOXB13, HOXB5, HOXB8, HOXC6, HOXD3, HPDL, HPS1, HPS4, HPX, HRNR, HS6ST1, HSD17B1, HSD3B1, HSPA12A, HSPA2, HSPA4, HSPB1, HSPB6, HSPB8, HSPG2, HTR1A, HTR3A, HTR3E, HUNK, HUS1B, HYDIN, IARS1, ICE1, ICOSLG, IFNA14, IFNA16, IFT172, IFT54, IFT57, IGDCC4, IGF2, IGF2BP1, IGF2R, IGFN1, IGHMBP2, IGSF1, IGSF22, IGSF8, IGSF9B, IHH, IKBKB, IKBKE, IL17F, IL21R, IL2RG, IL7R, ILDR1, ILKAP, ING1, INHBA, INPP5B, INPP5E, INPP5J, INPPL1, INSL6, INTS1, IQCF2, IQCJ, IQSEC1, IQSEC3, IREB2, IRS1, IRX2, IRX4, ISL1, ISM2, ITGA7, ITGAE, ITGAM, ITGB3, ITGB4, ITGB5, ITGB7, ITIH5, ITIH6, ITPR1, ITPR2, ITPRID1, IWS1, IZUMO1, JAG2, JAK1, JCAD, JHY, JPH3, JRKL, KALRN, KANK1, KAT2B, KAT6B, KATNIP, KAZN, KBTBD13, KCMF1, KCNA1, KCNAB3, KCNB2, KCNF1, KCNH2, KCNH5, KCNH8, KCNIP4, KCNJ3, KCNJ5, KCNJ9, KCNK9, KCNMA1, KCNMB4, KCNN4, KCNQ1, KCNQ2, KCNQ4, KCNQ5, KCNS1, KCNS3, KCNT1, KCNV2, KCTD19, KDM3A, KDM3B, KDM5A, KDR, KEAP1, KHSRP, KIAA0586, KIAA1143, KIAA1549L, KIAA1614, KICS2, KIF13A, KIF14, KIF17, KIF1B, KIF27, KIF2C, KIFC2, KIR2DL4, KIRREL1, KIRREL3, KIT, KLC2, KLF14, KLF17, KLHL13, KLHL28, KLHL29, KLHL3, KLHL31, KLHL35, KLHL36, KLHL5, KLK8, KMO, KMT2A, KMT2C, KMT2D, KMT5B, KNL1, KPNA3, KPNB1, KRIT1, KRT13, KRT16, KRT2, KRT25, KRT33A, KRT6A, KRT71, KRT73, KRT75, KRT76, KRT85, KRTAP10-8, KRTAP16-1, KRTAP19-8, KRTAP4-11, KRTAP5-2, L1TD1, L3MBTL3, LAIR2, LALBA, LAMA1, LAMA2, LAMA3, LAMB1, LAMC1, LAMC2, LAMC3, LARGE1, LARGE2, LAX1, LCE1B, LCE1D, LCP2, LCT, LDHAL6B, LDLRAD3, LEMD1, LETM1, LGALS12, LGALS7B, LHCGR, LIG1, LIG3, LIMCH1, LIMD2, LIME1, LINGO1, LINGO2, LITAF, LMCD1, LMF1, LMNA, LMNTD1, LOXHD1, LOXL3, LPIN3, LPO, LRFN2, LRFN4, LRIG3, LRIT2, LRP1, LRP1B, LRP2, LRP5, LRP6, LRRC24, LRRC3, LRRC4, LRRC4B, LRRC53, LRRC8C, LRRN3, LRRTM2, LRRTM4, LSM10, LSM14B, LSMEM1, LTAP1, LTBP3, LTBP4, LTC4S, LUC7L, LVRN, LYPD5, LYSET, LYZL4, LZTR1, MACC1, MACF1, MAD2L2, MADD, MAFA, MAGEA11, MAGEA3, MAGEE2, MAL2, MALRD1, MAMDC4, MAML2, MAN1A1, MAN2C1, MAP10, MAP1A, MAP3K3, MAP4K4, MAP6, MAPK14, MAPK15, MAPK7, MARCHF10, MARCHF11, MARK3, MARK4, MASP1, MAST2, MAST4, MASTL, MATCAP2, MBNL2, MBOAT2, MCM3AP, MCM4, MCM5, MCM6, MCRS1, MDGA1, ME3, MED12L, MED13L, MED22, MED25, MEF2D, MEGF8, MEIOB, MET, METRN, METTL16, MEX3D, MFAP4, MFN1, MFRP, MGAM, MGAT5B, MIB1, MICAL2, MICALL2, MKI67, MLIP, MMP10, MMP17, MMP2, MMP8, MMS22L, MN1, MNDA, MOGS, MOSMO, MOV10, MPDZ, MPI, MPO, MPP3, MPZ, MRGPRX2, MRGPRX3, MROH1, MROH7, MRPL22, MRPL32, MRPS30, MS4A12, MS4A18, MSH6, MSL2, MSR1, MSRB3, MST1R, MSTO1, MSX1, MTBP, MTCL2, MTG2, MTMR11, MTMR4, MTMR7, MTO1, MTRR, MTX3, MUC12, MUC13, MUC16, MUC19, MUC2, MUC20, MUC6, MX2, MYCBP2, MYDGF, MYH1, MYH10, MYH15, MYH7, MYH7B, MYH8, MYLK3, MYNN, MYO10, MYO15A, MYO18A, MYO18B, MYO1B, MYO1E, MYO1F, MYO1H, MYOF, MYOM1, MYOM2, MYORG, MYT1L, N4BP2L2, NAALADL2, NADSYN1, NAGPA, NALCN, NAP1L2, NAT1, NAT16, NAV2, NBAS, NBEA, NBEAL1, NBPF4, NCK1, NCKAP5, NCKAP5L, NCKIPSD, NCOA6, NCOR2, NDST2, NEB, NECTIN1, NELL1, NEURL4, NEUROD2, NEUROG1, NEUROG2, NEUROG3, NFE2L2, NFIA, NGEF, NHS, NHSL2, NIN, NIPAL3, NKAIN3, NKX1-1, NKX2-6, NLGN1, NLRP5, NLRP6, NLRP7, NLRP9, NLRX1, NME5, NME8, NOG, NOL10, NOL4, NOM1, NOP58, NOS1, NOS2, NOS3, NOSIP, NOTCH1, NOTCH2, NOXA1, NPHP1, NPHS2, NR1H4, NR2C1, NR3C1, NR5A1, NRG1, NRG2, NRG3, NRK, NRN1, NRXN1, NRXN2, NSD1, NSDHL, NSMAF, NSMF, NSUN5, NT5DC2, NT5DC4, NTN1, NTNG2, NTRK1, NTRK3, NUCLEOLIN, NUDT10, NUGGC, NUMA1, NUMB, NUMBL, NUP133, NUP205, NUP210L, NUP214, NUP98, NWD2, NXF3, NXPE2, NXPH3, NYAP1, OBSCN, OBSL1, OCA2, ODAD2, ODAD3, OFD1, OGFRL1, OGT, OLFM1, OLFM4, OLFML2B, OPN1MW2, OPN3, OPRL1, OPTN, OR10A4, OR10G8, OR10G9, OR10Q1, OR10W1, OR12D3, OR13G1, OR14A2, OR1B1, OR1L4, OR2B11, OR2C3, OR2G6, OR2L13, OR2T33, OR2T4, OR2T8, OR4C16, OR4C46, OR4D2, OR4D5, OR4K14, OR4K5, OR4M2, OR4Q3, OR51A2, OR51A4, OR52K1, OR52R1, OR5AR1, OR5B17, OR5D16, OR5H14, OR5H6, OR5L1, OR5T2, OR6C6, OR6C70, OR6F1, OR6P1, OR6V1, OR6X1, OR6Y1, OR8D1, OR8G5, OR8H2, OR8K1, OR8K5, OR9A4, OR9G1, OR9Q1, ORC3, OSBPL2, OSBPL3, OSBPL5, OSBPL6, OSBPL7, OSBPL8, OSMR, OTOGL, OTOP2, OTUD1, OTUD5, OTUD7B, OTX1, OXA1L, OXCT2, P2RY11, P2RY2, P3H1, P4HA3, PABPC1L, PACS2, PADI2, PAK1, PAK2, PALB2, PAN2, PAPOLB, PAPPA2, PAPSS1, PARD6B, PARP11, PARP14, PAXX, PCDH1, PCDH10, PCDH11X, PCDH17, PCDH8, PCDHA10, PCDHA13, PCDHA6, PCDHA8, PCDHB12, PCDHB15, PCDHB16, PCDHB4, PCDHB5, PCDHB7, PCDHGA11, PCDHGA8, PCDHGB1, PCF11, PCLO, PCNX2, PCSK1, PCSK2, PDCL, PDE2A, PDE3B, PDE6B, PDE8B, PDGFRA, PDGFRB, PDHA1, PDP1, PDZD2, PDZD4, PDZD7, PDZRN4, PEAR1, PEG3, PER2, PER3, PEX2, PFKM, PGBD2, PGBDF, PGD, PGGHG, PGM1, PGPEP1, PHACTR1, PHACTR4, PHC1, PHC3, PHF14, PHF2, PHIP, PHLDA1, PHLDB2, PHLPP2, PHOSPHO1, PHRF1, PHYKPL, PIEZO2, PIGO, PIGT, PIK3C2A, PIK3C2B, PIK3C2G, PIK3R6, PIKFYVE, PIRT, PITX1, PKD1L1, PKD2, PKDREJ, PKN2, PLA2G2D, PLA2G4D, PLA2G4E, PLAG1, PLAGL2, PLBD1, PLCB4, PLCD3, PLCE1, PLCL2, PLD4, PLEKHA7, PLEKHG3, PLG, PLGRKT, PLOD1, PLP2, PLS3, PLSCR2, PLXNA1, PLXNA2, PLXNA4, PLXNB2, PLXND1, PM20D1, PNISR, PNKP, PNPLA6, PNPLA8, PODXL, POGZ, POLD1, POLE, POLG2, POLK, POLQ, POLR3A, POMT2, POU2F2, POU3F3, POU4F3, POU6F2, PPCDC, PPFIA1, PPL, PPM1G, PPP1CA, PPP1R10, PPP1R12B, PPP1R18, PPP1R37, PPP1R3C, PPP1R3F, PPP1R9B, PPP2R2A, PPP2R2B, PPP2R5C, PPP2R5D, PPP3CA, PPP4R2, PRDM2, PRDM6, PRELID3A, PRH1, PRICKLE1, PRICKLE2, PRKCB, PRKCH, PRKCQ, PRKDC, PRMT2IP, PRMT7, PRMT9, PROM1, PROM2, PROSER1, PROX1, PRP4K, PRPF31, PRPF40A, PRR11, PRR14L, PRR23A, PRRC2B, PRRT3, PRSS27, PRTG, PRTN3, PRUNE1, PRUNE2, PSMA8, PSMC2, PSMD14, PSMD8, PSTPIP1, PTBP2, PTCH1, PTDSS1, PTDSS2, PTEN, PTGDR, PTGER4, PTK2B, PTK7, PTP4A3, PTPN1, PTPN13, PTPN14, PTPN6, PTPRB, PTPRF, PTPRG, PTPRM, PTPRQ, PTPRT, PTPRZ1, PTRH1, PTX3, PUM2, PURA, PXDN, PYCARD, PYCR2, PYGM, PZP, QNG1, QSER1, RAB11FIP2, RAB11FIP4, RAB13, RAB32, RAB3IP, RAD50, RAD54L, RADIL, RAI1, RALGAPA2, RALGAPB, RALGPS1, RANBP2, RAPGEF4, RAPGEF6, RARA, RASA4, RASD2, RASGRF1, RASGRP3, RAVER1, RAVER2, RBBP5, RBBP8, RBL2, RBM15, RBM24, RBM8A, RBP3, RCC1L, REEP1, REEP4, REG3A, RELL1, RELN, REPIN1, REV1, REXO1, REXO4, RFX4, RFX6, RGR, RHPN2, RILPL1, RIMS1, RIN2, RINT1, RIPK3, RIPOR3, RLBP1, RLF, RNF17, RNF187, RNF19A, RNF207, RNF213, RNF216, RNF220, RNF40, ROBO1, ROBO3, ROCK1, ROR1, ROS1, RP1, RPGR, RPH3A, RPL10L, RPL14, RPL7, RPRD2, RPS26, RPS4Y2, RPS6KA3, RPS6KL1, RRM2B, RRP12, RSF1, RTBDN, RTL1, RTN2, RTP1, RTTN, RUBCN, RUNX1T1, RUNX2, RUSC2, RWDD3, RXFP3, RYR1, RYR2, RYR3, S100B, S1PR1, SACK1A, SACK1D, SACS, SAE1, SAFB2, SALL2, SALL3, SALL4, SAMHD1, SAMM50, SAXO2, SBF2, SBK3, SBSN, SCAMP2, SCAP, SCAPER, SCML2, SCN10A, SCN11A, SCN9A, SCRIB, SCYL3, SDIM1, SDK1, SDK2, SEC14L1, SEC16A, SEC23B, SEC61A2, SECTM1, SELE, SELENOO, SELP, SEMA3D, SEMA3E, SEMA4B, SEMA5B, SEMA7A, SENP6, SEPTIN14, SEPTIN6, SERAC1, SERINC2, SERPINB3, SERPINB4, SESN1, SETBP1, SETDB1, SF1, SFI1, SFXN3, SGCB, SGCD, SGIP1, SGO1, SGPP2, SGTB, SH2D1A, SH3D19, SH3KBP1, SH3TC1, SHANK1, SHANK3, SHF, SHLD1, SHOX, SHOX2, SHROOM2, SIGLEC1, SIGLEC7, SIK1, SIMC1, SIPA1L1, SIPA1L3, SKIL, SKOR2, SLAMF8, SLC12A6, SLC12A7, SLC17A7, SLC1A4, SLC1A5, SLC20A1, SLC22A15, SLC22A4, SLC23A2, SLC25A13, SLC25A17, SLC25A2, SLC25A24, SLC25A33, SLC26A5, SLC26A8, SLC27A1, SLC27A5, SLC28A3, SLC30A2, SLC30A8, SLC30A9, SLC32A1, SLC33A2, SLC34A2, SLC34A3, SLC35E3, SLC36A1, SLC38A8, SLC3A1, SLC43A1, SLC44A1, SLC44A5, SLC45A1, SLC4A1, SLC4A10, SLC4A1AP, SLC4A3, SLC4A5, SLC52A3, SLC5A10, SLC5A2, SLC5A8, SLC5A9, SLC60A2, SLC6A11, SLC6A14, SLC6A5, SLC7A2, SLC7A7, SLC9A5, SLC9A6, SLCO1B1, SLCO5A1, SLF1, SLFN14, SLFN5, SLFNL1, SLX4, SMAD7, SMARCAL1, SMC4, SMG1, SMG7, SMIM30, SMIM8, SMTN, SNCAIP, SND1, SNED1, SNRNP200, SNTB2, SNX12, SNX21, SNX27, SOAT1, SOCS1, SOD1, SORCS2, SOST, SOWAHB, SP140, SP8, SPAG16, SPAG17, SPARCL1, SPATA20, SPATA31D1, SPATA31F1, SPEG, SPEN, SPG7, SPHKAP, SPI1, SPICE1, SPINDOC, SPMIP7, SPOCK1, SPRED2, SPTA1, SPTBN2, SPTBN4, SPTBN5, SRBD1, SRGAP2, SRP72, SRPK1, SRPRA, SRPX2, SRRM2, SRSF5, SS18, SSC4D, SSC5D, SSH3, SSMEM1, SSTR1, SSUH2, ST3GAL2, ST8SIA2, STAB1, STAG3, STAT5A, STK11IP, STK32A, STK32B, STK32C, STK36, STMN1, STMN4, STMND1, STOX1, STT3A, STXBP6, SUCO, SUGT1, SULF1, SUN3, SUPT16H, SUPT6H, SUSD5, SUZ12, SVEP1, SVOP, SYF2, SYNE1, SYNE2, SYNGR2, SYNPO2, SYNPO2L, SYT2, SYTL2, SYTL3, SZT2, TACSTD2, TAF1L, TAFA3, TANC2, TAOK3, TAS1R2, TAS2R1, TAS2R30, TAX1BP1, TBC1D10B, TBC1D8B, TBC1D9B, TBCC, TBK1, TBL1X, TBX15, TBX20, TBX4, TC2N, TCAP, TCEAL3, TCERG1L, TCF12, TCTN2, TECR, TEDDM1, TENM1, TENM2, TENM3, TENM4, TENT5D, TERT, TEX11, TEX2, TEX47, TFAM, TFRC, TG, TGFB2, TGFBRAP1, TGM3, TGM5, THAP6, THOC2, THSD7B, TIAM1, TIGAR, TIMP2, TIMP4, TINAG, TJP2, TLE3, TLR3, TLR6, TLR7, TM6SF1, TM9SF3, TMC2, TMCO4, TMEM128, TMEM131, TMEM132D, TMEM161B, TMEM175, TMEM177, TMEM198, TMEM200A, TMEM266, TMEM38A, TMEM41A, TMEM54, TMEM67, TMEM71, TMEM82, TMF1, TMPRSS12, TMPRSS4, TMT1A, TMTC3, TNFAIP8, TNFRSF1A, TNFSF13B, TNPO3, TNRC18, TNRC6B, TNRC6C, TNXB, TOM1, TOMM22, TONSL, TOP1, TOPORS, TP53, TP53AIP1, TPBG, TPCN2, TPGS2, TPR, TRABD2B, TRANK1, TRAPPC4, TRAPPC5, TRERF1, TRHR, TRIM10, TRIM15, TRIM35, TRIM54, TRIM7, TRIML1, TRIO, TRMT10B, TRPA1, TRPC5, TRPC6, TRPM1, TRPM3, TRPM6, TRPV5, TRPV6, TRRAP, TSC1, TSC2, TSC22D2, TSHZ1, TSHZ2, TSHZ3, TSKU, TSPAN1, TSPYL6, TSR3, TTC21B, TTC28, TTC39B, TTC4, TTC9B, TTL, TTLL10, TTLL2, TTLL4, TTN, TUBB1, TUBGCP6, TUFM, TUT4, UAP1, UBAP2, UBASH3A, UBE2D4, UBE2QL1, UBE4A, UBE4B, UBIAD1, UBL4A, UBN1, UBN2, UBR2, UBR4, UBTF, UCP3, UFL1, UGT2A3, UGT2B4, UGT3A1, UMODL1, UNC119B, UNC13C, UNC5C, UNC5CL, UNC5D, UNC79, UNC80, UPK1B, URB1, URB2, URI1, USH1G, USP15, USP20, USP24, USP29, USP36, USP42, USP48, USP53, USP6, USP6NL, USP8, USP9X, UTP20, UTRN, VASN, VASP, VCAM1, VCAN, VCF1, VEPH1, VGF, VIPR2, VIRMA, VNN2, VPS13B, VPS18, VPS26A, VRTN, VSIG1, VWA5A, VWCE, WARS2, WASHC5, WDFY1, WDR11, WDR49, WDR75, WDR81, WDR90, WDTC1, WHAMM, WIPF3, WNK1, WNK2, WNK3, WNT10A, WRN, XAB2, XIRP2, XPC, XPO5, XPR1, ZAP70, ZAR1L, ZBTB18, ZBTB25, ZC3H7A, ZCCHC2, ZDBF2, ZDHHC11, ZDHHC14, ZDHHC15, ZDHHC17, ZDHHC6, ZER1, ZFAND3, ZFHX2, ZFP3, ZFP42, ZFPM2, ZFR, ZFY, ZFYVE1, ZFYVE16, ZFYVE26, ZHX1, ZMAT1, ZMYM2, ZMYM4, ZMYND8, ZNF157, ZNF160, ZNF174, ZNF180, ZNF19, ZNF195, ZNF20, ZNF207, ZNF215, ZNF217, ZNF223, ZNF225, ZNF226, ZNF236, ZNF254, ZNF274, ZNF28, ZNF280C, ZNF283, ZNF292, ZNF318, ZNF319, ZNF334, ZNF337, ZNF33A, ZNF34, ZNF354A, ZNF354B, ZNF354C, ZNF362, ZNF367, ZNF385B, ZNF394, ZNF398, ZNF408, ZNF414, ZNF43, ZNF430, ZNF438, ZNF460, ZNF462, ZNF469, ZNF483, ZNF486, ZNF493, ZNF506, ZNF528, ZNF536, ZNF544, ZNF546, ZNF559, ZNF561, ZNF574, ZNF578, ZNF583, ZNF585B, ZNF597, ZNF611, ZNF616, ZNF623, ZNF628, ZNF629, ZNF641, ZNF652, ZNF675, ZNF678, ZNF707, ZNF71, ZNF727, ZNF74, ZNF763, ZNF765, ZNF766, ZNF773, ZNF789, ZNF79, ZNF805, ZNF843, ZNF850, ZNF865, ZNF875, ZNF91, ZNF98, ZNRF3, ZP3, ZP4, ZSCAN1, ZSCAN10, ZSCAN20, ZSCAN4, ZSWIM2, ZSWIM8
